Source: Rummagene, which extracts columns of genes from supplementary tables. Genes are given as human symbols even where the study used another organism, and not in the table's order.

Genes (6): CAT, CDK1, HADHA, PCNA, PGD, RAN
Column: 12935_2023_3120_MOESM1_ESM.docx-1-Primary_antibodies
Caption: median value. More detailed information about the antibodies used can be found in Table **S1**  Supplementary Material 1

Paper: PMC10658966
